Paper: PMC7709920
Gene lists read by software from the paper's tables and supplementary files (Rummagene). Names were converted to human gene symbols, whatever the organism studied; row order is not kept.

Column: pcc-21-e1084-s001.docx-0-Supplemental_Table_1_Rationale_for_Human_Biomarker_Panel
Genes (20): CCL17 CCL2 CCL22 CCL4 CCL5 CCL7 CXCL10 CXCL8 CXCL9 FABP4 IFNG IL10 IL17A IL18 MMP12 MMP2 MMP8 MMP9 TNF TNFSF10
